Paper: PMC3492042
Gene lists read by software from the paper's tables and supplementary files (Rummagene). Names were converted to human gene symbols, whatever the organism studied; row order is not kept.

Column: 1756-0381-5-17-S1.xls-SupTab1-Unnamed_1
Caption: targets for downregluated miRNAs and 128 targets for upregulated miRNAs in ATL cells ( **Additional file 1: Table S1**)  Additional file 1 Table S1. The list of 128 target mRNAs for upregulated miRNAs in ATL cells  Click here for file
Genes (128): ADM, AGO2, AKAP12, AKT1, ALG2, AMACR, ANG, ANK1, AP2M1, APC, ARPC5L, ATXN1, BCL2, BIRC5, BTRC, CA1, CAB39, CCND1, CCND2, CD33, CDK4, CDKN2A, CHD4, CLCN3, COX8A, CTNNB1, DDX20, DDX5, DGCR8, DICER1, DOK4, DROSHA, EGR1, ENPP6, EPHA2, ERBB2, EZR, FGFR1, FLT3, FOSB, FOXO1, FOXO3, FSCN1, GABPA, GATA1, GATA2, GATA3, GEMIN4, GFI1, GRB2, HBB, HEMGN, HGF, HMBS, HMOX1, IGF2BP1, INPPL1, IRAK4, ITGB1, JAK2, JUN, KIF2A, KITLG, KRAS, LITAF, MAP2K1, MAP3K8, MAPK9, MBD4, MED1, MIF, MLH1, MLLT3, MMP9, MSH2, MSH6, MTOR, MYB, MYC, MYO15A, NCOA6, NF2, NFIB, NIT1, NPC1, NRIP1, PDCD4, PI3, PIAS1, PIK3CA, PLAG1, POLD3, PRKAA1, PROM1, PTEN, PTGS1, RAB14, RAB8A, RASA1, RB1, RDX, RNPC3, S100A8, S100A9, SIGMAR1, SMAD3, SNAI2, SOX9, SPP1, SRSF2, STK11, STMN1, TAF10, TAL1, TBC1D9, TIA1, TIMM8A, TLR4, TMC1, TNF, TNFSF10, TP53, TWIST1, VEGFA, WT1, ZEB1, ZEB2, ZNRD2

Column: 1756-0381-5-17-S4.xls-SupTab4-Unnamed_1
Caption: targets for downregluated miRNAs and 265 targets for upregulated miRNAs in AD brains ( **Additional file 4: Table S4**)  Additional file 4 Table S4. The list of 265 target mRNAs for upregulated miRNAs in AD brains  Click here for file
Genes (264): AACS, ABCC1, ACACA, ACVR1B, ADAM10, ADAM17, AGO1, AGO2, AHSA1, AKT1, AKT3, ALDOA, ANK2, ANXA11, AP3M2, APC, AQP1, AQP4, ARID4B, ATF2, ATP1A2, ATP8A2, BAX, BCL2, BCL2L1, BCL2L2, BDNF, BIRC5, BMP2, BMPR1A, BPNT1, BRCA1, CCHCR1, CCND1, CCND2, CCNG1, CD19, CD4, CD40, CD44, CDC42, CDKN1A, CDKN2A, CDKN2D, CGA, CHAMP1, CKAP4, CLTC, COX8A, CPLX2, CPT1A, CRAT, CREB1, CREBBP, CSK, CTNNB1, CUX1, CYP27A1, DCT, DDX20, DDX6, DGAT2, DGCR8, DICER1, DMPK, DNMT1, DROSHA, DSTYK, DUSP2, DUSP9, E2F1, EBP, EGF, EGFR, EGLN3, ENPP3, ENTPD4, EPHA2, EPHB2, ERBB4, ETV6, EZH2, FAF1, FAM117B, FASN, FBXO32, FOXJ3, FOXO1, FOXO3, FOXP1, FSTL1, FSTL3, FUS, G6PC3, GALNT10, GATA3, GEMIN4, GJA1, GRIA2, GRN, GTF2B, GYS1, HAMP, HDAC2, HDAC4, HDAC5, HDAC9, HEY1, HFE, HIPK3, HMGCR, HMOX1, HNRNPU, HSPB6, HSPG2, ID2, IGF1, IGF1R, IGFALS, IL1B, IL6, IMPACT, IRF9, ITCH, ITLN1, JUN, KIT, KLF4, LATS2, LGALS3, LIMK1, LIN9, LITAF, LSAMP, MAF, MAPK11, MAPK14, MAX, MCL1, MDM4, ME1, MECP2, MEF2C, MEF2D, MET, MLC1, MLEC, MMP9, MRTFA, MSC, MSH3, MSTN, MYC, MYF6, MYLIP, NBN, NCAM1, NCBP1, NFATC2IP, NFKB1, NFYC, NLGN3, NLGN4X, NOS1, NOTCH1, NOTCH3, NOTCH4, NPY, NR5A2, NRXN1, NTRK3, NUMBL, PAK3, PAX3, PAX7, PCNA, PDGFRA, PI3, PIK3CA, PNCK, POLA1, POLR3D, POMC, PPARA, PPARGC1A, PPFIBP2, PPP2R1B, PRDX2, PRKAA1, PRKAA2, PRKAB1, PROM1, PTBP1, PTBP2, PTCHD1, PTEN, PTPN1, PTPRD, PUM2, RAB11FIP1, RAB27A, RAB6A, RAB6B, RAC1, RASSF1, RBBP6, RCOR1, RELB, REST, RHEB, RHOA, RHOC, RNMT, RNPC3, RRBP1, RUNX1, SCAP, SCPEP1, SHANK2, SHANK3, SIRT1, SIRT2, SLC17A5, SLC22A3, SLC7A1, SLC7A11, SMAD3, SMAD4, SMAD7, SMARCD1, SMPD1, SOX2, SOX4, SOX9, SREBF1, SRF, SRSF1, SRSF2, ST3GAL4, STMN1, SUFU, SUGP1, TAC1, TAF1, TBX19, TCF7L2, TFRC, TIMP3, TNC, TNF, TP53, TP73, TPD52L1, TPD52L2, TPPP, TRIB1, TTR, TUSC2, UBAP2, UTRN, VEGFA, VSNL1, XPO6, YY1

Column: 1756-0381-5-17-S5.xls-SupTab5-Unnamed_1
Caption: targets for upregulated miRNAs in AD brains ( Additional file 4: Table S4 and **Additional file 5: Table S5**)  Additional file 5 Table S5. The list of 662 target mRNAs for downregulated miRNAs in AD brains  Click here for file
Genes (657): AARSD1, ABCF2, ABHD10, ABHD11, ACP2, ACVR1B, ACVR1C, ADGRG1, ADIPOQ, ADM, ADPGK, ADSS2, AGMAT, AGO1, AGO2, AGRN, AHSA1, AKAP12, AKAP8, AKT1, ALAS1, AMIGO2, ANKFY1, ANLN, ANP32B, ANPEP, ANXA2, AP2A1, AP2M1, AP3B1, AP3D1, APC, APP, ARFIP1, ARFIP2, ARHGDIA, ARID1A, ARID2, ARID4B, ARL10, ARL2, ARL5B, ARPC5L, ASH2L, ATAD3B, ATF2, ATF6, ATG3, ATG9A, ATM, ATP2A2, ATP5F1B, ATP6V0A1, ATP6V1C1, ATP6V1F, ATP8A2, ATRX, ATXN1, AURKB, BAALC, BAMBI, BBS9, BCKDHB, BCL2, BCL2L11, BCL2L2, BCL6, BCR, BDNF, BET1, BHLHE22, BMAL1, BRCA1, BRPF3, C1D, CA12, CACNA1C, CACNA2D1, CACNB1, CALCOCO2, CAMK2G, CAND1, CAPG, CARHSP1, CASP3, CBFB, CCKBR, CCND1, CCND2, CCND3, CCNE1, CCNE2, CCNF, CD36, CD4, CD40, CD8A, CD9, CDC14A, CDC25A, CDCP1, CDIPT, CDK5RAP1, CDK5RAP3, CDK6, CDKAL1, CDKN1A, CDKN1B, CDKN2A, CEBPA, CEBPB, CEMIP2, CEP72, CHAF1A, CHAMP1, CHD1, CHD4, CHEK1, CHMP2A, CHORDC1, CHST14, CIAO2A, CISH, CLDN1, CLN5, CLOCK, CLTC, CNOT9, COIL, COMMD9, CORO1C, COX8A, CPNE8, CPOX, CREB1, CRIM1, CSF1, CSN3, CSNK1D, CSRP1, CTNNB1, CTSC, CUL2, CUL4B, CXCL12, CYP2A6, CYP51A1, DCAF7, DCP1A, DDX20, DDX5, DGCR8, DHX40, DHX57, DICER1, DLK1, DLL1, DMD, DMPK, DNAJB1, DNAJB4, DNAJC19, DNM1L, DNMT1, DNMT3A, DNMT3B, DOCK5, DOCK7, DPP7, DROSHA, DSG2, DSP, DTD1, DUSP1, DUSP12, DUSP16, DUSP23, E2F1, E2F3, EGFR, EHMT1, EHMT2, EIF3A, EIF4E, ELMOD2, EP300, EPAS1, EPCAM, EPHB2, EPOR, ERBB2, ERG, ETS1, EZH2, FADS1, FADS2, FADS3, FAR1, FASTK, FERMT2, FGF13, FGF2, FGFR1, FH, FHL5, FLT3, FMNL2, FNDC3A, FNDC3B, FOS, FOSB, FOXO1, FRG1, FSTL1, FXR2, G6PD, GADD45A, GAK, GALNT1, GALNT15, GALNT7, GAPDH, GEMIN4, GEMIN5, GEMIN7, GFM1, GFPT1, GJA1, GNA13, GNAI2, GNL3L, GNPNAT1, GOLGA7, GPAM, GPD2, GPI, GRIA2, GRIN1, GRPEL2, GSTM4, GTF2IRD1, GTPBP3, GYS1, HACD2, HACD3, HARS1, HARS2, HGF, HIF1A, HIPK2, HIPK3, HLA-E, HLA-G, HMGA1, HMOX1, HNRNPM, HOXA1, HOXA11, HRAS, HSD17B12, HSDL1, HSPA1A, HSPA1B, HUWE1, HYAL1, ID1, ID3, IDH1, IFIT5, IFRD1, IFRD2, IGF2BP1, IGF2R, IL6, INKA2, INPPL1, IPO4, IQGAP3, IRAK1, ITGA2, ITGA2B, ITGB4, ITPR1, JAG1, JUN, KCNH8, KCNN4, KIF23, KPNA3, KRAS, LAMC1, LAMTOR3, LAMTOR5, LATS2, LCLAT1, LCP1, LGALS3, LHX1, LMNB2, LPL, LRP1, LRRC8A, LRRC8C, LTN1, LUZP1, LYN, LYPLA2, MAFB, MAGI2, MAP2K1, MAP3K12, MAPK14, MAPK8, MAPK9, MARK2, MARS2, MAT2A, MBD4, MBNL1, MCL1, ME1, MECP2, MED1, MEF2C, MEOX2, MET, MLEC, MLLT1, MLLT11, MMP9, MOSPD2, MOV10, MPDU1, MPZL1, MRC2, MRM1, MRPL20, MRPS24, MRPS33, MSI2, MTARC1, MTHFD2, MTOR, MTPN, MTRR, MUC1, MUTYH, MYBBP1A, MYBL2, MYC, MYCN, MYH7B, MYLIP, MYO10, MYO1E, NAA15, NAPG, NARS1, NBN, NCAPG, NCEH1, NCOA3, NCOA6, NEDD4, NELL1, NF2, NFE2L1, NFE2L2, NFYC, NHERF2, NIT1, NKRF, NLK, NOS1, NOTCH1, NOTCH2, NOTCH4, NPC1, NPM1, NPR3, NR3C2, NRP1, NT5C3A, NT5E, NUCB1, NUCLEOLIN, NUFIP2, NXN, OAS1, OTULINL, P2RX7, P4HA2, PAFAH1B2, PAK3, PAM, PARP1, PAX3, PAX6, PDCD2, PDCD4, PDE3A, PDGFA, PDK4, PDLIM5, PDLIM7, PEDS1, PEX11B, PGM1, PGRMC1, PHC2, PHLDB2, PIAS1, PICALM, PIK3CA, PISD, PIWIL1, PKN2, PLAG1, PLK1, PLK2, PLXND1, PML, PODXL, POGLUT3, POLA2, POLD2, POLE3, POLE4, POLR2C, POU2F2, PPARG, PPIB, PPIF, PPIG, PPL, PPP1R7, PPP2R2A, PPP2R5C, PPP3CA, PPP3R1, PPP5C, PRAF2, PRDM1, PRIM1, PRKCA, PRKCI, PRPF40A, PRPS1, PRPS1L1, PRRC2A, PRSS21, PSAT1, PTBP1, PTBP2, PTEN, PTGFRN, PTGS2, PTPA, PTPMT1, PTPRF, PTPRJ, PTPRK, PTRH1, PURA, PWP1, PXDN, RAB23, RAB27B, RAB30, RAB34, RAB5C, RAB6A, RAD23B, RAI14, RARA, RARS1, RASA1, RASSF1, RBM19, RBMS1, RC3H1, RC3H2, RCAN2, RCN2, RCOR1, RDH10, RDX, RFT1, RFX4, RHEB, RHOB, RHOG, RNF213, RNMT, RNPC3, RRBP1, RRP8, RTN4, RUNX1, RXRA, SAC3D1, SCAMP1, SCPEP1, SCYL1, SDCBP, SEC23A, SEC23IP, SEC24A, SEC62, SERPINE2, SETD2, SFI1, SFXN1, SH3BGRL3, SH3BP4, SHH, SHOC2, SIAH1, SIGMAR1, SKA2, SLC12A2, SLC12A4, SLC16A1, SLC16A3, SLC1A4, SLC25A1, SLC25A13, SLC25A22, SLC25A24, SLC25A32, SLC30A1, SLC38A1, SLC38A2, SLC38A5, SLC4A7, SLC6A3, SLC7A1, SLC7A11, SMAD1, SMAD2, SMAD3, SMAD4, SMAD6, SMAD9, SNAP23, SNAP29, SNCA, SNX15, SNX19, SNX6, SOCS1, SOX2, SOX6, SP3, SPCS3, SPRYD4, SPTLC1, SQSTM1, SRPRA, SRPRB, SRSF11, SSNA1, STAT1, STAT3, STMN1, STRN, STX7, SYNE1, SYNE2, SYNGAP1, SYNM, SYPL1, TAC1, TACSTD2, TAF10, TAF9B, TARBP2, TCEAL1, TFRC, TGFB1, TGFBR1, TGFBR2, THBS1, THEM4, TIA1, TICAM2, TIMM8A, TIMP3, TLR3, TLR4, TMCO1, TMED10, TMED2, TMED3, TMEM109, TMEM41B, TMEM43, TMEM59, TMEM87A, TMT1A, TNFAIP2, TNFRSF10B, TNK2, TOMM34, TP53, TP73, TPM1, TPM2, TPM3, TPPP, TRAM1, TRIM27, TRIM32, TRIP13, TRMT1, TRMU, TSPO, TTC9C, TTK, TWIST1, TXN2, TXNDC12, TXNRD1, TYMS, UAP1, UBE2I, UBE2J1, UBE4A, UBL4A, UFL1, UGT8, UNC93B1, USF2, UTP15, UTRN, VAMP2, VAMP3, VEGFA, VPS39, VSNL1, VTI1B, WDFY1, WEE1, WNT5A, WT1, XIAP, XPO5, YAP1, YES1, YIF1B, YY1, ZFPM1, ZIC1, ZNF384, ZNF513, ZNF622, ZNRD2

Column: 1756-0381-5-17-S2.xls-SupTab2-Unnamed_1
Caption: targets for upregulated miRNAs in ATL cells ( Additional file 1: Table S1 and **Additional file 2: TableS2**)  Additional file 2 Table S2. The list of 932 target mRNAs for downregulated miRNAs in ATL cells  Click here for file
Genes (925): AARSD1, ABCC1, ABCF2, ABHD10, ABHD11, ABL1, ACE, ACOT7, ACP2, ACTG1, ADGRG1, ADIPOR2, ADM, ADPGK, ADSS2, AFP, AGAP2, AGO1, AGO2, AGO3, AGO4, AGRN, AHSA1, AKAP8, AKT1, AKT1S1, ALAS1, ALCAM, ALDH1A1, ALG2, AMACR, AMIGO2, ANAPC16, ANG, ANKFY1, ANLN, ANP32B, ANPEP, ANXA2, AP2A1, AP3B1, AP3D1, APC, APOE, ARCN1, ARFIP2, ARHGDIA, ARHGEF1, ARID1A, ARID2, ARIH2, ARL2, ARL5B, ARRDC3, ASH2L, ATAD3B, ATAT1, ATF1, ATF2, ATF6, ATG3, ATG9A, ATM, ATN1, ATP2A2, ATP6V0A1, ATP6V1B2, ATP6V1C1, ATP6V1F, ATR, ATRX, AURKA, AURKB, B3GALT4, BACE1, BAP1, BASP1, BAX, BAZ2A, BCKDHB, BCL2, BCL2L1, BCL2L11, BCL6, BCL7A, BCR, BEST1, BET1, BHLHE22, BIN3, BIRC3, BMF, BMP2, BMPR2, BMX, BNIP3L, BRAP, BRCA1, BRCA2, BRMS1, BRPF3, BTK, C1D, C1QBP, C5AR1, CA9, CACNB1, CALCOCO2, CAND1, CAP1, CAPG, CARHSP1, CARS1, CASP3, CASP6, CASP7, CBFB, CBS, CBX7, CCL1, CCL16, CCL2, CCL5, CCN2, CCNA2, CCND1, CCND2, CCNE2, CCNF, CCNG1, CCNT2, CCR7, CCT4, CD19, CD2, CD28, CD36, CD4, CD40, CD44, CD46, CD47, CD5, CD68, CD69, CD79A, CD83, CD86, CD9, CDC14A, CDC25A, CDC34, CDC42, CDC6, CDC73, CDIPT, CDK2, CDK4, CDK5RAP1, CDK5RAP3, CDK6, CDK8, CDKN1A, CDKN1B, CDKN1C, CDKN2A, CDKN2B, CDKN2C, CDKN2D, CDX2, CEBPB, CEBPG, CEBPZ, CEMIP2, CEP72, CHD1, CHEK1, CHFR, CHMP2A, CHORDC1, CHRD, CHST14, CIAO2A, CIB1, CISH, CKAP4, CLCN3, CLDN1, CLEC5A, CLU, CNN3, CNOT9, CNP, COIL, COL1A1, COL1A2, COL4A2, COMMD9, COMP, CORO1A, CORO1C, COX8A, CPEB2, CPEB4, CPNE8, CPOX, CREB1, CREBZF, CRIM1, CSAD, CSF1, CSK, CSNK1D, CSRP1, CTDSP2, CTNNB1, CTNNBIP1, CTSC, CTSD, CUL4B, CXCL12, CXCL8, CXCR4, CYBB, CYCS, CYFIP2, CYLD, CYP19A1, CYP51A1, DCAF7, DCTN6, DDIT3, DDIT4, DDX20, DDX6, DERL1, DGCR8, DHDDS, DHX40, DHX57, DICER1, DKK1, DLL1, DMPK, DMTF1, DNAJB1, DNAJB4, DNAJC19, DNMT1, DNMT3A, DNMT3B, DOCK5, DOCK7, DOK4, DPP7, DROSHA, DSG2, DSP, DTD1, DTL, DUSP12, DUSP2, DUSP23, DYRK2, E2F1, E2F2, E2F3, ECD, EDC4, EGR1, EHMT1, EHMT2, EIF3A, EIF4E, EIF4EBP1, EIF4G1, ELANE, ELAVL1, ELK3, ELMOD2, EPCAM, EPHB6, ERBB2, ERBB3, ERCC4, ERG, ETS1, ETS2, ETV4, ETV6, EXOSC1, EZH2, FADD, FADS1, FADS2, FADS3, FAR1, FAS, FASN, FASTK, FBXW11, FERMT1, FES, FGF2, FH, FHIT, FLT3, FMR1, FNDC3A, FNDC3B, FOS, FOSL2, FOXA1, FOXO3, FOXP1, FOXP2, FRG1, FXR1, FXR2, G3BP2, G6PD, GADD45A, GAK, GALNT1, GALNT7, GATA1, GATA6, GEMIN2, GEMIN4, GEMIN5, GEMIN7, GFAP, GFM1, GFPT1, GNA13, GNAI2, GNG7, GNL3L, GOLGA7, GPI, GPR160, GRIN2A, GRPEL2, GSK3B, GSTM4, GTPBP3, GYPA, GYPC, GYS1, H2AX, H3-3B, HACD2, HACD3, HARS1, HARS2, HCN2, HDAC4, HDAC9, HGF, HIF1A, HIF1AN, HIPK2, HIPK3, HK1, HLA-A, HLA-E, HMGA1, HMOX1, HNRNPA1, HNRNPD, HNRNPM, HOMER2, HOXA10, HOXA9, HPRT1, HSD17B12, HSDL1, HSF1, HSH2D, HSPA1A, HSPA1B, HSPG2, HUWE1, ICAM1, ID1, ID2, ID3, IDH1, IFIT5, IFRD1, IFRD2, IGF1R, IGF2BP1, IGF2R, IGFBP3, IKBKB, IL13, IL1B, IL1RN, IMPACT, INKA2, INO80, INPPL1, INS, IPO4, IQGAP3, IRAK1, IRAK4, IRF4, IRF6, ITGA2, ITGA2B, ITGA5, ITGB3, ITGB4, JAG1, JAK1, JAK2, JAK3, JARID2, JTB, JUN, JUNB, JUND, KCNH8, KCNN4, KHSRP, KIDINS220, KIF23, KITLG, KLF13, KPNA2, KPNA3, KRAS, KRT16, KRT17, KRT7, LAMC1, LAMTOR3, LAMTOR5, LARP4, LATS2, LCLAT1, LCN2, LCP1, LIF, LMNB2, LMO2, LRP1, LRRC8A, LRRC8C, LRRK2, LTF, LTN1, LUZP1, LYN, LYPLA2, MAN1A1, MAP2, MAP2K1, MAP2K7, MAP3K12, MAP3K2, MAP3K7, MAP3K8, MAPK1, MAPK14, MAPK3, MAPK9, MARK2, MAT2A, MBNL1, MCL1, MCM2, MDM2, ME1, MECP2, MED6, MEF2C, MEF2D, MEST, MET, METAP2, MLEC, MLLT1, MLLT11, MMP13, MMP8, MMP9, MOSPD2, MOV10, MPDU1, MPI, MPZL1, MRC2, MRPL20, MRPS24, MRPS33, MSI2, MTAP, MTARC1, MTDH, MTHFD2, MTOR, MTPN, MTRR, MYB, MYBBP1A, MYBL1, MYC, MYLIP, MYO1E, NAA15, NAAA, NAPG, NARS1, NBEA, NBN, NCAPG, NCBP1, NCEH1, NCOA3, NCOA4, NDUFA2, NEDD4, NF2, NFE2L1, NFE2L2, NFIB, NFKB1, NFKBIA, NFYC, NHERF1, NHERF2, NKIRAS2, NKX2-1, NLK, NLRP1, NOTCH2, NPC1, NPM1, NPR3, NRAS, NRIP1, NT5C3A, NT5E, NUCB1, NUCLEOLIN, NUFIP2, NXN, OTULINL, P4HA2, PADI4, PAFAH1B2, PAK1, PALM2AKAP2, PAM, PARP1, PARP8, PCBP2, PCNA, PDCD4, PDCD6, PDK4, PDLIM5, PDLIM7, PDXP, PEA15, PEDS1, PELO, PERP, PEX11B, PGGT1B, PGM1, PGRMC1, PHC2, PHLDB2, PHLPP2, PI3, PICALM, PIK3CA, PIM1, PISD, PKD1, PKD2, PKN2, PLAG1, PLAU, PLK1, PLOD3, PLXND1, PML, PODXL, POLA2, POLD2, POLD3, POLE3, POLE4, POLR2A, POLR2C, POLR2K, POU2F2, PPARA, PPIA, PPIB, PPIF, PPL, PPP1R7, PPP2R2A, PPP2R5C, PPP3R1, PPP5C, PPP6C, PRAF2, PRDM1, PRIM1, PRKAR1A, PRKCH, PRKCI, PRKD2, PROM1, PRPF40A, PRRC2A, PRTN3, PSAT1, PSD4, PSMA7, PSMD2, PSMD9, PTBP1, PTBP2, PTCH1, PTEN, PTGS1, PTGS2, PTK2, PTP4A1, PTPA, PTPMT1, PTPRC, PTPRF, PTPRJ, PTPRO, PUM1, PURA, PWP1, PXDN, R3HDM1, RAB22A, RAB23, RAB27B, RAB3GAP1, RAB5C, RAB6A, RABEPK, RAC1, RAD23B, RAI14, RALA, RARA, RARS1, RASGRP3, RASSF1, RASSF2, RB1, RBBP6, RBL2, RBM19, RBM8A, RBMS1, RC3H1, RCHY1, RCN2, RCOR1, RDX, RELA, RELB, REST, RET, RFT1, RHEB, RHOA, RHOB, RHOC, RHOG, RHOU, RIDA, RNASEH2A, RNF213, RNMT, RNPC3, RPE, RPIA, RPP38, RRBP1, RRP8, RTN4, RUNX1, RUNX2, RXRA, S100A8, S100A9, SAMSN1, SATB2, SCAF11, SCAMP1, SCPEP1, SCYL1, SDC1, SDCBP, SEC23A, SEC23IP, SEC24A, SEC62, SEMA4C, SERPINE2, SETD2, SFI1, SFXN1, SGPL1, SH3BGRL3, SH3BP4, SHOC2, SIDT1, SIGMAR1, SIRT1, SKP1, SKP2, SLAIN1, SLC12A2, SLC12A4, SLC16A3, SLC17A5, SLC1A4, SLC25A1, SLC25A24, SLC25A32, SLC27A4, SLC30A1, SLC38A1, SLC38A2, SLC38A5, SLC49A4, SLC4A7, SLC7A1, SLC7A11, SMAD1, SMAD3, SMAD4, SMARCA5, SMARCD1, SMC1A, SMOX, SNAP23, SNAP29, SNX15, SNX6, SOAT1, SOCS1, SOCS3, SOCS4, SOD2, SOX9, SP3, SPCS3, SPI1, SPIB, SPP1, SPRYD4, SPTLC1, SQSTM1, SRC, SRM, SRPRA, SRPRB, SRRT, SRSF1, SSNA1, STAT1, STAT2, STAT3, STAT5A, STK10, STK24, STK3, STMN1, STRN, STX7, SUFU, SUGP1, SUV39H1, SYK, SYNE1, SYNE2, SYPL1, TACSTD2, TAF12, TAF1C, TAF9, TAF9B, TARBP2, TBCE, TBK1, TBP, TCEAL1, TCF19, TCL1A, TFRC, TGFB1, TGFB3, TGFBI, TGFBR1, TGFBR2, THAP2, THBS1, THEM4, TIAL1, TIAM1, TICAM2, TIMM8A, TIMP2, TIMP3, TLE1, TLR4, TLR9, TLX1, TM9SF3, TMCC3, TMCO1, TMED10, TMED2, TMED3, TMEM109, TMEM11, TMEM184B, TMEM41B, TMEM43, TMEM59, TMEM87A, TMOD3, TMT1A, TNF, TNFAIP2, TNFAIP3, TNFRSF10A, TNFRSF10B, TNFSF10, TNK2, TNRC6A, TNRC6B, TNRC6C, TOMM34, TP53, TPM1, TPM3, TRAF6, TRAM1, TRAT1, TRIM13, TRIM17, TRIM31, TRIP13, TRMT1, TRMU, TSHZ3, TSPAN8, TSPO, TTF1, TUT1, TUT4, TWIST1, TXN2, TXNDC12, TXNIP, TXNRD1, TYK2, TYMS, UAP1, UBE2I, UBE2J1, UBE2N, UBE4A, UBL4A, UFL1, UGT8, UHRF2, UNC93B1, USF2, USP1, USP25, USP7, UVRAG, VAMP2, VAMP3, VDR, VEGFA, VIM, VPS39, VTI1B, WDFY1, WDR5, WEE1, WNT10A, WT1, XAF1, XPO1, XPO5, YAP1, YES1, YIF1B, YY1, ZAP70, ZBTB16, ZEB1, ZEB2, ZFP64, ZFPM1, ZKSCAN7, ZNF135, ZNF281, ZNF362, ZNF384, ZNF622, ZNFX1, ZNRD2
